Paper: PMC7285530
Gene lists read by software from the paper's tables and supplementary files (Rummagene). Names were converted to human gene symbols, whatever the organism studied; row order is not kept.

Column: 40246_2020_271_MOESM3_ESM.xlsx-Sheet1-Gene
Caption: A total number of 41 (Supplementary Table **2**)  Additional file 3: Supplementary Table 2. Significantly correlated genes obtained through SKAT analysis
Genes (40): ACSM2A, ANKLE1, B3GNT6, BARD1, BHMT, BMP2K, CHEK2, CHI3L2, DCK, DDX6, DNAH14, FAN1, FASN, GALM, HEATR9, HLA-A, HLA-DQA1, HLA-DRB1, HLA-DRB5, HLTF, HRNR, HSD17B14, LGALS8, LGMN, MTAP, MUC17, NCAM1, PABPC3, PADI4, PCSK5, PDE10A, PDE4DIP, PRKG1, PTPRQ, SDCBP, SHANK3, SIRPB1, SIRT1, SIRT2, WARS1

Column: 40246_2020_Article_271.nxml--Gene
Caption: A total number of 41 (Supplementary Table **2**)  Significantly correlated genes in SKAT analysisPABPC3BAGE2HLA-DRB1PDE4DIPPADI4CHI3L2MUC17WARSHLA-DRB5SIRPB1
Genes (9): CHI3L2, HLA-DRB1, HLA-DRB5, MUC17, PABPC3, PADI4, PDE4DIP, SIRPB1, WARS1
